Source: Rummagene, which extracts columns of genes from supplementary tables. Genes are given as human symbols even where the study used another organism, and not in the table's order.

Genes (99): EIF5B, LYZ, DNAJC13, COL18A1, RPS27A, POLR2A, PRKDC, AFDN, MYH10, TRIP12, KRT14, AP3S1, PRRC2C, SERPINA3, MYH9, SNRNP200, IQGAP1, ASCC3, NUMA1, SMARCA4, DOCK11, HNRNPU, DOCK7, PRRC2A, CKAP5, SMG6, CDC42BPB, THOC2, MAP4, EIF3A, SMCHD1, UBB, KRT17, H1-3, KRT15, CDK12, UBA52, EIF4G1, NCAPD3, SLC3A2, C4A, SMC4, KRT1, DDX60, INTS1, COL14A1, CIT, EPRS1, XRN1, KRT19, PCF11, PRSS1, SLIT2, GIGYF2, POLR1A, CP, KRT2, RBM33, RRBP1, APOB, RBP4, SMARCA2, KRT10, C4B, TCOF1, HPX, VIRMA, KRT9, NUCLEOLIN, ANKRD17, FAU, DOT1L, EEF1A2, ANKHD1, FNBP4, NSUN4, DHX9, DNMT1, PRRT1, SBF1, UPF2, DCD, H1-4, DNA2, FTO, VPS13D, PRPF8, UBC, PDCD11, GC, EEF1A1, CPSF1, BMS1, ALB, GEMIN5, ALKBH1, H1-2, DOCK2, KRT16
Column: 13045_2020_909_MOESM1_ESM.docx-5-Name
Caption: Subjects Committee. The detail clinicopathological characteristics of the patients were summarized in Additional file **1**  Additional file 1. Figure S1. Identification of LAMP5-AS1 transcripts. a Agarose gel for the 5’ and 3’ RACE identified LAMP5-AS1 transcripts in THP1 cells. Two 5’-ends and one 3’-end of LAMP5-AS1 variant cDNA in cells were identified by the nested PCR. Schematic depiction of the two LAMP5-AS1 transcripts (bottom). b qRT-PCR for the relative expression of the two different LAMP5-AS1 transcripts. Figure S2. Impact of LAMP5-AS1 on primary MLL leukemia differentiation. a LAMP5-AS1 was highly expressed in all MLL leukemia cell lines labeled by * (analyzed by △CT). b qRT-PCR analysis for LAMP5-AS1 knockdown in 4 primary cells from patients with MLL leukemia, including three ALL with MLL-AF9 and MLL-AF4 and an AML with MLL-AF10, respectively, after transduction with LAMP5-AS1 siRNAs or control. Error bars reflect ± SEM (*, p < 0.05, **, p < 0.01) in three independent experiments. c Representative graph for the flow cytometric analysis of the CD19+, CD11b+, or CD14+ cell populations in the primary MLL leukemia cells. d Representative graph for the flow cytometric analysis of the CD34+ cell populations in primary MLL leukemia cells. Histogram plots show the statistical values. Error bars reflect ± SEM (*, p < 0.05, **, p < 0.01) in three independent experiments. Figure S3. LAMP5-AS1 plays a role in MLL leukemia cell maintenance. a, b qRT-PCR analysis for LAMP5-AS1 knockdown in MLL leukemia cells, after transduction with LAMP5-AS1 siRNAs or control (a) and LAMP5-AS1 shRNAs or control (b). Error bars reflect ± SEM (**, p < 0.01; ***, p < 0.001) in three independent experiments. c-e Representative flow cytometry graphs showing the CD14 (c), CD11b (d), and CD19 (e) cell populations in MLL leukemia cells treated with LAMP5-AS1 knockdown relative to those levels in control. The values were analyzed by Error bars reflect ± SEM (*,p < 0.05, **,p < 0.01,***, p < 0.001) in three independent experiments. f Morphology of colonies of MLL leukemia cells 10 days upon shRNA-mediated knockdown of LAMP5-AS1. Scale bars, 100 μm. Error bars reflect ± SEM (***, p < 0.001) in three independent experiments. Figure S4. Identification of LAMP5-AS1 binding to DOT1L in cell nucleus. a We fractionated the nucleus and cytoplasm from the THP1 cells and found that LAMP5-AS1 predominantly localizes to the cell nucleus, with NEAT1 as a nuclear marker and hY1 as a cytoplasmic marker. Error bars reflect ± SEM (***, p < 0.001) in three independent experiments. b RNA FISH showing most of LAMP5-AS1 localizes in the nuclei of MLL leukemia cells. Scale bars, 5 μm. c Agarose gel showing the templates of LAMP5-AS1 and LAMP5-AS1 antisense in the RNA-pull-down assay. d Agarose gel showing the PCR template of DOT1L. e Western blotting of DOT1L-N-FLAG in the products of RIP, with beta-tubulin as the negative control. Cell lysis harvested from the DOT1L-N-FLAG stably expressed T [...]

Paper: PMC7302350
